Paper: PMC4748105
Gene lists read by software from the paper's tables and supplementary files (Rummagene). Names were converted to human gene symbols, whatever the organism studied; row order is not kept.

Column: SARCOMA2016-5213628.nxml--Gene; SARCOMA2016-5213628.nxml--Unnamed_0; SARCOMA2016-5213628.nxml--Correlations
Caption: TEM1PDGFR-βFN1COL1A1COL1A2COL4A1COL4A2COL4A3COL4A4COL4A5COL4A6CA9EPAS1HSPG2
Genes (13): CA9, CD248, COL1A1, COL1A2, COL4A1, COL4A2, COL4A3, COL4A4, COL4A5, COL4A6, EPAS1, FN1, HSPG2
